Paper: PMC11550432
Source: Rummagene, which extracts columns of genes from supplementary tables. Genes are given as human symbols even where the study used another organism, and not in the table's order.

Column: 41598_2024_Article_78392.nxml-Table_1-Gene
Genes (5): CAPZB DSTN GAPDH MYL6 PDLIM1
